Paper: PMC5871862
Source: Rummagene, which extracts columns of genes from supplementary tables. Genes are given as human symbols even where the study used another organism, and not in the table's order.

Column: 41598_2018_Article_23565.nxml--Protein
Caption: Cambridge, MA or were purchased as ready to use (Life technologies, Ghent Belgium) (Table **1**)  ABS: applied biosystem; EG: Eurogentec; NA: non availableIL-1bIL-2CXCL10MCP-1IFNγTNFαHPRTIL-6CXCL1TLR-2TLR-4INOSMIP1-α
Genes (7): CCL2, CXCL1, CXCL10, HPRT1, IL2, IL6, TLR4
